Gene lists read by software from the paper's tables and supplementary files (Rummagene). Names were converted to human gene symbols, whatever the organism studied; row order is not kept.

Genes (20): ANKRD33B, AUH, COX11, COX15, DUSP23, IMMT, IMPDH1, LANCL1, LPAR2, LPCAT1, MMUT, MYD88, NCF4, NLGN2, OXCT1, PRKCD, RCN1, RGS19, SLC30A9, SOX6
Column: ncomms12061-s3.xlsx-WARS2_top20_xls_txt-Top_20_transcripts_most_significantly_correlated_with_WARS2_expression_top_10_ve_top_10_-ve
Caption: Supplementary Data 2Top 20 transcripts most significantly correlated with WARS2 expression (top 10 +ve; top 10 -ve)

Paper: PMC4941120
